Paper: PMC8346298
Gene lists read by software from the paper's tables and supplementary files (Rummagene). Names were converted to human gene symbols, whatever the organism studied; row order is not kept.

Column: JIR2021-9945725.nxml--Target
Caption: 13 different complement inhibitors which have been applied in nearly 30 different clinical trials (**Table 1**)  Summary of complement inhibitors in clinical trials for dry AMDC3C5FDProperdinFBCD59FIFHC1q
Genes (6): CD59 ELP1 C3 FH C5 CFI
